Paper: PMC4392065
Source: Rummagene, which extracts columns of genes from supplementary tables. Genes are given as human symbols even where the study used another organism, and not in the table's order.

Column: main.nxml--Genes
Caption: Union network with r set at 0.015. The detailed results are shown in Supplemental **Table 3**  The 10 candidate genes uncommon between the HPRD PPI and Union networksCTNNB1RB1TRAF2AKT1PIK3R1RAF1MCM2RPS6KA1MDM2MAP3K3
Genes (10): AKT1, CTNNB1, MAP3K3, MCM2, MDM2, PIK3R1, RAF1, RB1, RPS6KA1, TRAF2

Column: mmc2.xlsx-GGCRN-gene_symbol
Caption: Supplemental Table 2The candidate genes of DN method
Genes (176): ACTR8, ADAM11, AKR7L, ARHGAP27, ARHGAP4, ARID3A, ARVCF, ATF1, ATP6V1B1, BCL9, BDH1, BICD1, BRD1, BRPF1, C20orf141, CA9, CBR4, CCNL2, CCNP, CCT8L2, CDC25B, CDH7, CENPI, CENPT, CEP95, CETP, CFAP43, CHD1, CHST12, CHTF18, CIC, CNKSR1, CNNM4, CXXC1, DAB1, DAZAP1, DDX27, DDX56, DEPDC1, DESI2, DFFB, DGKG, DOK4, DOK7, DUSP10, DUSP21, E2F5, ECE2, EP300, EXOC3L1, EZH1, FAM222B, FANCG, FCSK, FGD3, FSTL5, GABRA6, GARIN2, GIGYF1, GINS3, GLCE, GMEB1, GON4L, GRIA4, H2AC25, H3C2, HRC, IFNG, IFNLR1, IGF2BP3, IL11RA, IL36A, ILF3, KBTBD8, KCNJ12, KDM2A, KLHDC7B, L1CAM, LAG3, LMBR1L, LPCAT3, LRCH4, MAML1, MAP3K3, MAP3K6, MARCHF9, MAU2, MCM2, MESD, MGARP, MICAL2, MICAL3, MOB3C, MTF2, MUTYH, NKX6-3, NPEPL1, NPFF, NPR2, NRXN3, NUP85, OR51A7, P2RX7, PACRGL, PAN2, PATE1, PCBP4, PCF11, PCSK9, PER3, PIAS4, PLA2G15, PLD6, PMAIP1, POLR1D, PPIP5K1, PPP1R3B, PTPN7, RAB9B, RAF1, RAPGEF6, RARS2, RDH13, RFX1, RHOXF1, RNF115, RNF144A, RNF43, RPL9, RPS6KA1, RPS6KA4, SEC31B, SEMA6C, SEPTIN1, SETD6, SEZ6, SLC16A7, SLC17A4, SLC22A5, SLC36A1, SLC7A6, SMPD4, SNRNP70, SPATA31A7, SPDYA, SRPK3, ST7, STARD9, TBC1D3F, TELO2, THUMPD2, TMEM178A, TNRC6A, TNRC6B, TOE1, TSPAN4, TTC17, TTC31, UNC45A, UNK, VANGL2, WDR73, WDR90, WSCD1, ZBTB18, ZBTB20, ZBTB44, ZFYVE26, ZNF12, ZNF234, ZNF296, ZNF300, ZNF343, ZNF398, ZNF462, ZSCAN10

Column: mmc2.xlsx-HPRD-gene_symbol
Caption: Supplemental Table 2The candidate genes of DN method
Genes (212): ABL1, ACHE, ADAM19, ADAMTS1, AGTR1, AGTR2, AKT1, ALB, AMBP, ANXA6, APBA1, APBA2, APBA3, APBB1, APBB3, APH1A, APH1B, APLP2, APPBP2, ATF7IP, B2M, BACE1, BACE2, BCAP31, BCL2, BCL2L1, BDKRB2, BDNF, BGN, C11orf58, CALR, CAPN1, CASP1, CASP3, CASP4, CASP6, CASP7, CASP8, CAV1, CDH1, CDK5, CELA1, CFLAR, CHRNA7, CIB1, CLU, CNTF, COL1A2, COL25A1, COL4A1, COL4A2, COL4A3, COL4A5, COL4A6, COMT, CP, CRYAB, CSNK1A1, CSNK1D, CSNK2A1, CTNNA1, CTNNB1, CTNND1, CTNND2, CTSB, CTSD, CTSE, CTSL, DAB1, DLL1, DOCK3, EDNRB, EFNB2, EPB41, ERN1, F12, F2, FBLN1, FBXW7, FHL2, FLNA, FLNB, FLOT1, FURIN, GAPDH, GDI1, GFAP, GGA1, GGA2, GPC1, GRB2, GSK3B, GSN, HADHB, HERPUD1, HGF, HMOX2, HOMER2, HOMER3, HSD17B10, HSP90AA1, HSPA5, HSPG2, HTRA2, ICAM5, IDE, IGF2R, IL10, IL1B, ITM2B, JUP, KAT5, KBTBD7, KCNIP3, KCNIP4, KLC1, KLK2, KLK3, KNG1, LAMA1, LCAT, LDLR, LDLRAP1, LEP, LRP1, LRP1B, LRP2, LRP8, LRPAP1, LYZ, MAP2, MAPK8IP1, MAPK8IP2, MAPT, METTL2B, MMP2, MTCH1, MYOC, NAE1, NCSTN, NECAB3, NEFM, NF1, NGF, NID1, NMT1, NOSIP, NOSTRIN, NOTCH1, NOTCH2, NOTCH3, NOTCH4, NUMB, NUMBL, NUPR1, PAEP, PAGR1, PAX2, PDGFA, PDGFB, PIK3R1, PIN1, PKP4, PLAT, PLAUR, PLG, PLTP, PML, PPID, PPP2R5A, PRKACA, PRKCZ, PRNP, PRSS2, PRSS3, PSENEN, RAB11A, RPL11, RPL29, SCAF11, SCARB1, SERPINA3, SERPINA5, SERPINB2, SERPINB6, SERPINE1, SERPINF2, SHBG, SHC1, SHC3, SMAD4, SMURF1, SNCA, SNCB, SP1, SPON1, SRI, ST14, TCF7L2, TFR2, TFRC, TGFB1, TGFB2, TGFBI, TM2D1, TP53BP1, TP53BP2, TRIO, UBE2I, UBQLN1, VLDLR, YME1L1

Column: mmc2.xlsx-Union_network-gene_symbol
Caption: Supplemental Table 2The candidate genes of DN method
Genes (387): ABL1, ACHE, ACTR8, ADAM11, ADAM19, ADAMTS1, AGTR1, AGTR2, AKR7L, AKT1, ALB, AMBP, ANXA6, APBA1, APBA2, APBA3, APBB1, APBB3, APH1A, APH1B, APLP2, APPBP2, ARHGAP27, ARHGAP4, ARID3A, ARVCF, ATF1, ATF7IP, ATP6V1B1, B2M, BACE1, BACE2, BCAP31, BCL2, BCL2L1, BCL9, BDH1, BDKRB2, BDNF, BGN, BICD1, BRD1, BRPF1, C11orf58, C20orf141, CA9, CALR, CAPN1, CASP1, CASP3, CASP4, CASP6, CASP7, CASP8, CAV1, CBR4, CCNL2, CCNP, CCT8L2, CDC25B, CDH1, CDH7, CDK5, CELA1, CENPI, CENPT, CEP95, CETP, CFAP43, CFLAR, CHD1, CHRNA7, CHST12, CHTF18, CIB1, CIC, CLU, CNKSR1, CNNM4, CNTF, COL1A2, COL25A1, COL4A1, COL4A2, COL4A3, COL4A5, COL4A6, COMT, CP, CRYAB, CSNK1A1, CSNK1D, CSNK2A1, CTNNA1, CTNNB1, CTNND1, CTNND2, CTSB, CTSD, CTSE, CTSL, CXXC1, DAB1, DAZAP1, DDX27, DDX56, DEPDC1, DESI2, DFFB, DGKG, DLL1, DOCK3, DOK4, DOK7, DUSP10, DUSP21, E2F5, ECE2, EDNRB, EFNB2, EP300, EPB41, ERN1, EXOC3L1, EZH1, F12, F2, FAM222B, FANCG, FBLN1, FBXW7, FCSK, FGD3, FHL2, FLNA, FLNB, FLOT1, FSTL5, FURIN, GABRA6, GAPDH, GARIN2, GDI1, GFAP, GGA1, GGA2, GIGYF1, GINS3, GLCE, GMEB1, GON4L, GPC1, GRB2, GRIA4, GSK3B, GSN, H2AC25, H3C2, HADHB, HERPUD1, HGF, HMOX2, HOMER2, HOMER3, HRC, HSD17B10, HSP90AA1, HSPA5, HSPG2, HTRA2, ICAM5, IDE, IFNG, IFNLR1, IGF2BP3, IGF2R, IL10, IL11RA, IL1B, IL36A, ILF3, ITM2B, JUP, KAT5, KBTBD7, KBTBD8, KCNIP3, KCNIP4, KCNJ12, KDM2A, KLC1, KLHDC7B, KLK2, KLK3, KNG1, L1CAM, LAG3, LAMA1, LCAT, LDLR, LDLRAP1, LEP, LMBR1L, LPCAT3, LRCH4, LRP1, LRP1B, LRP2, LRP8, LRPAP1, LYZ, MAML1, MAP2, MAP3K3, MAP3K6, MAPK8IP1, MAPK8IP2, MAPT, MARCHF9, MAU2, MCM2, MESD, METTL2B, MGARP, MICAL2, MICAL3, MMP2, MOB3C, MTCH1, MTF2, MUTYH, MYOC, NAE1, NCSTN, NECAB3, NEFM, NF1, NGF, NID1, NKX6-3, NMT1, NOSIP, NOSTRIN, NOTCH1, NOTCH2, NOTCH3, NOTCH4, NPEPL1, NPFF, NPR2, NRXN3, NUMB, NUMBL, NUP85, NUPR1, OR51A7, P2RX7, PACRGL, PAEP, PAGR1, PAN2, PATE1, PAX2, PCBP4, PCF11, PCSK9, PDGFA, PDGFB, PER3, PIAS4, PIK3R1, PIN1, PKP4, PLA2G15, PLAT, PLAUR, PLD6, PLG, PLTP, PMAIP1, PML, POLR1D, PPID, PPIP5K1, PPP1R3B, PPP2R5A, PRKACA, PRKCZ, PRNP, PRSS2, PRSS3, PSENEN, PTPN7, RAB11A, RAB9B, RAF1, RAPGEF6, RARS2, RDH13, RFX1, RHOXF1, RNF115, RNF144A, RNF43, RPL11, RPL29, RPL9, RPS6KA1, RPS6KA4, SCAF11, SCARB1, SEC31B, SEMA6C, SEPTIN1, SERPINA3, SERPINA5, SERPINB2, SERPINB6, SERPINE1, SERPINF2, SETD6, SEZ6, SHBG, SHC1, SHC3, SLC16A7, SLC17A4, SLC22A5, SLC36A1, SLC7A6, SMAD4, SMPD4, SMURF1, SNCA, SNCB, SNRNP70, SP1, SPATA31A7, SPDYA, SPON1, SRI, SRPK3, ST14, ST7, STARD9, TBC1D3F, TCF7L2, TELO2, TFR2, TFRC, TGFB1, TGFB2, TGFBI, THUMPD2, TM2D1, TMEM178A, TNRC6A, TNRC6B, TOE1, TP53BP1, TP53BP2, TRIO, TSPAN4, TTC17, TTC31, UBE2I, UBQLN1, UNC45A, UNK, VANGL2, VLDLR, WDR73, WDR90, WSCD1, YME1L1, ZBTB18, ZBTB20, ZBTB44, ZFYVE26, ZNF12, ZNF234, ZNF296, ZNF300, ZNF343, ZNF398, ZNF462, ZSCAN10
